Paper: PMC5362425 (part 1 of 2)
Gene lists read by software from the paper's tables and supplementary files (Rummagene). Names were converted to human gene symbols, whatever the organism studied; row order is not kept.

Column: oncotarget-08-14549-s003.xls-Sheet1-Unnamed_2; oncotarget-08-14549-s006.xls-Putative_target-Unnamed_1
Genes (464): ABCB1 ABCC2 ABCG2 ACACA ACHE ACP3 ACTA2 ACTB ADCY5 ADCYAP1 ADH1B ADH1C ADM ADM2 ADRA1A ADRA1B ADRA1D ADRA2A ADRA2C ADRB1 ADRB2 AGRN AHR AHSA1 AKR1B1 AKR1B10 AKR1C3 AKT1 ALAD ALB ALDH3A1 ALOX5 ALPI AMD1 AMY2A AOC1 APAF1 APOBEC3A APOBEC3G APP AR ATF2 ATP1A1 ATP2A1 AURKC BAK1 BAX BCHE BCL2 BCL2L1 BDNF BGLAP BIRC5 BMP4 BTK CA1 CA12 CA14 CA2 CA4 CA5A CA5B CA6 CA7 CACNA1D CACNA1H CALM1 CASP1 CASP3 CASP7 CASP8 CASP9 CAT CAV1 CBR1 CCL2 CCL5 CCN5 CCNA2 CCNB1 CCND1 CCND2 CCNG1 CD36 CD40 CD40LG CD44 CD80 CD86 CDC25C CDCP1 CDH6 CDK1 CDK2 CDK4 CDK6 CDKN1A CDKN2A CES1 CES2 CHAT CHEK1 CHEK2 CHRM1 CHRM2 CHRM3 CHRM4 CHRM5 CHRNA2 CHRNA7 CHRND CHUK CLDN4 CNR2 COL1A1 COL3A1 COMT CPB2 CPN1 CRAT CREB1 CRP CSF2 CTNNB1 CTRB1 CTRC CTSB CTSD CXCL10 CXCL11 CXCL2 CXCL8 CXCR4 CYP17A1 CYP19A1 CYP1A1 CYP1A2 CYP1B1 CYP27B1 CYP2A6 CYP2B6 CYP3A4 DCAF5 DCT DGAT1 DIO1 DPP4 DRD1 DRD5 DUOX2 E2F1 E2F2 EBP EDNRB EGF EGFR EGR2 EIF6 ELK1 ELOVL6 EMP2 ENPEP ENPP7 ERBB2 ERBB3 ERG ESR1 ESR2 F10 F2 F2R F3 F7 FAAH FAH FASLG FASN FBLN1 FBLN2 FGF2 FGFR2 FKBP5 FLT1 FLT3 FLT4 FN1 FNTA FOS FURIN FUT4 FYN GAA GABBR1 GABRA1 GABRA2 GABRA3 GABRA5 GAP43 GATA1 GDA GFAP GJA1 GJD2 GLA GLB1 GLUL GPR3 GRIA2 GSK3B GSTM1 GSTM2 GSTP1 GYPA HAS2 HBB HCAR3 HDC HIF1A HK2 HKDC1 HMGCR HMOX1 HNF1A HNF4A HOXA11 HPGD HPSE HSD11B2 HSD3B2 HSF1 HSP90AA1 HSPA5 HSPB1 HTR1B HTR2A ICAM1 IFNG IGF1R IGF2 IGFBP2 IGFBP3 IGFBP5 IKBKB IL10 IL13RA2 IL18 IL1A IL1B IL2 IL6 INMT INPPL1 INSR IRF1 ITGA3 ITGB1 ITGB3 JAK1 JUN JUNB KCNH2 KCNMA1 KDM2A KDR KISS1R KLF5 KLK3 KLK4 KMO LCT LIG1 LITAF LNPEP LPL LTA4H LYZ MAN2A1 MAOA MAOB MAP1B MAP2 MAP2K4 MAPK1 MAPK10 MAPK14 MAPK3 MAPK8 MAPK8IP2 MAPT MBP MCL1 MGAM MGST1 MLNR MMP1 MMP10 MMP13 MMP14 MMP2 MMP3 MMP9 MPO MPZ MSTN MSX2 MT-ND1 MTOR MYC MYLK NCF1 NCOA1 NCOA2 NDUFAB1 NFE2L2 NFKBIA NKX3-1 NMT1 NOD1 NOS1 NOS2 NOS3 NPEPPS NQO1 NQO2 NR1I2 NR1I3 NR3C1 NR3C2 NRG1 NRP1 NTSR1 NTSR2 ODC1 OGA OLR1 OPRM1 OXSM PAEP PAK1 PAOX PARP1 PCK1 PCNA PCOLCE PDE10A PDE3A PECAM1 PGC PGP PGR PHF8 PIK3CG PIM1 PKIA PLA2G2A PLA2G4A PLAA PLAT PLAU PLB1 PLK1 PNMT POLB POMC PON1 POR PPARA PPARD PPARG PPP3CA PPP5C PRCP PRKACA PRKCA PRKCB PRKCD PRKCE PRKCG PRKCZ PROC PRSS1 PRSS3 PSMD3 PSMG1 PSMG2 PTEN PTGER3 PTGS1 PTGS2 PTPN1 PTPN6 PYGM QTRT1 RAC1 RAF1 RASA1 RASGRP3 RASSF1 RB1 RELA RUNX1T1 RUNX2 RXRA RXRB RXRG SCN5A SELE SELL SELP SERPINE1 SFRP1 SI SLC10A2 SLC11A2 SLC16A1 SLC2A1 SLC2A4 SLC6A2 SLC6A3 SLC6A4 SLPI SMAD1 SOD1 SPHK1 SPI1 SPP1 SRD5A1 ST3GAL4 STAR STAT1 STAT3 STS SULT1E1 SV2A TAC1 TACR1 TCF7 TDP1 TGFA TGFB1 TGFB2 TGFB3 TH THBD TIAM2 TNF TOP1 TOP2A TP53 TRIM26 TRPV1 TUBB TUBB1 TYR TYRP1 UCP1 UCP2 UGT2B7 VCAM1 VDR VEGFA VIPR1 WT1 XDH

Column: oncotarget-08-14549-s004.xls-Radix_Panacis_Quinquefolii-Unnamed_1
Genes (146): ABCB1 ACHE ADCYAP1 ADM ADRA1A ADRA1B ADRB2 AKT1 ALOX5 AMD1 AMY2A AR BAX BCL2 CA2 CACNA1H CALM1 CASP1 CASP3 CASP8 CASP9 CCL5 CCNA2 CDK2 CHEK1 CHRM1 CHRM2 CHRM3 CHRM4 CHRM5 CHRNA2 CHRNA7 CHRND CNR2 CPB2 CREB1 CTRC DPP4 DRD1 DUOX2 EBP ESR1 ESR2 F10 F2 FKBP5 FNTA FOS FURIN GABRA1 GABRA2 GABRA3 GABRA5 GAP43 GATA1 GFAP GLA GLUL GSK3B GYPA HBB HMOX1 HPGD HPSE HSD11B2 HSD3B2 HSP90AA1 HTR2A ICAM1 IFNG IL1B JUN JUNB KCNH2 KDM2A KISS1R KLK3 LNPEP LPL MAN2A1 MAOA MAP1B MAP2 MAP2K4 MAPK1 MAPK14 MLNR MMP1 MT-ND1 NCOA2 NDUFAB1 NFE2L2 NFKBIA NOS1 NOS2 NOS3 NQO1 NR3C1 NR3C2 NTSR1 NTSR2 OGA OPRM1 PAOX PDE10A PDE3A PGC PGP PGR PHF8 PIK3CG PIM1 POMC PON1 PPARG PPP3CA PRKACA PRKCA PRSS1 PSMG1 PSMG2 PTGS1 PTGS2 PTPN1 RAC1 RELA RXRA RXRB SCN5A SLC2A4 SLC6A4 SPHK1 SPI1 SRD5A1 TAC1 TACR1 TDP1 TGFA TGFB1 TNF TRPV1 UCP1 UGT2B7 VCAM1 VDR VEGFA

Column: oncotarget-08-14549-s004.xls-Venenum_Bufonis-Unnamed_1
Genes (75): ACHE ADRA1A ADRA1B ADRB2 AKR1B10 AR ATP1A1 BAX BCL2 CA2 CACNA1D CASP3 CASP8 CASP9 CCNA2 CDK2 CHEK1 CHRM1 CHRM2 CHRM3 CHRM4 CHRNA2 CHRNA7 CNR2 CYP17A1 CYP27B1 DPP4 DRD1 ERG ESR1 ESR2 F2 F2R GAA GABRA1 GABRA2 GABRA3 GABRA5 GLB1 GSK3B HSD11B2 HSP90AA1 HTR2A JUN KCNH2 MAN2A1 MAP2 MAPK14 NCOA2 NDUFAB1 NOS2 NR3C1 OPRM1 PDE3A PGR PIK3CG PIM1 PON1 PPARG PPP5C PRKACA PRKCA PRSS1 PTGS1 PTGS2 PTPN1 SCN5A SFRP1 SLC10A2 SLC16A1 SLC6A4 SRD5A1 TGFB1 UGT2B7 VDR

Column: oncotarget-08-14549-s004.xls-Radix_Asparagi-Unnamed_1
Genes (197): ABCC2 ABCG2 ACACA ACHE ACP3 ADH1C ADRA1A ADRA1B ADRA1D ADRA2A ADRB1 ADRB2 AHR AHSA1 AKR1B1 AKT1 ALOX5 AR BAX BCL2 BCL2L1 BIRC5 CA2 CALM1 CASP3 CASP8 CASP9 CAT CAV1 CCL2 CCNA2 CCNB1 CCND1 CD40LG CDK1 CDK2 CDKN1A CDKN2A CHEK1 CHEK2 CHRM1 CHRM2 CHRM3 CHRM4 CHRM5 CHRNA2 CHRNA7 CHUK CLDN4 COL1A1 COL3A1 CRP CTRB1 CTSD CXCL10 CXCL11 CXCL2 CXCL8 CYP1A1 CYP1A2 CYP1B1 CYP3A4 DCAF5 DIO1 DPP4 DRD1 DUOX2 E2F1 E2F2 EGF EGFR EIF6 ELK1 ERBB2 ERBB3 ESR1 ESR2 F10 F2 F3 F7 FASN FOS GABRA1 GABRA2 GABRA3 GABRA5 GJA1 GSK3B GSTM1 GSTM2 GSTP1 HAS2 HIF1A HK2 HMOX1 HSF1 HSP90AA1 HSPA5 HSPB1 HTR2A ICAM1 IFNG IGF2 IGFBP3 IL10 IL1A IL1B IL2 IL6 INSR IRF1 JUN KCNH2 LTA4H MAOA MAOB MAP2 MAPK1 MAPK14 MGAM MMP1 MMP2 MMP3 MMP9 MPO MTOR MYC NCF1 NCOA1 NCOA2 NFE2L2 NFKBIA NKX3-1 NOS2 NOS3 NPEPPS NQO1 NR1I2 NR1I3 NR3C1 NR3C2 ODC1 OPRM1 PARP1 PCOLCE PDE3A PGR PIK3CG PIM1 PKIA PLA2G4A PLAT PLAU PON1 POR PPARA PPARD PPARG PRKACA PRKCA PRKCB PRSS1 PSMD3 PTEN PTGER3 PTGS1 PTGS2 PTPN1 RAF1 RASA1 RASSF1 RB1 RELA RUNX1T1 RUNX2 RXRA SCN5A SELE SERPINE1 SLC2A4 SLC6A2 SLC6A3 SLC6A4 SOD1 SPP1 STAT1 SULT1E1 TGFB1 THBD TNF TOP1 TOP2A TP53 VCAM1 VEGFA XDH

Column: oncotarget-08-14549-s004.xls-Bulbus_Iphigenia_Indica-Unnamed_1
Genes (85): ACHE ACTA2 ADRA1A ADRA1B ADRB2 AR BAX BCL2 BTK CA2 CALM1 CASP3 CASP8 CASP9 CCNA2 CCNB1 CDK2 CDKN1A CHEK1 CHRM1 CHRM2 CHRM3 CHRM4 CHRNA2 CHRNA7 CSF2 CYP1A1 DPP4 DRD1 EGF ESR1 ESR2 F10 F2 F7 FLT1 FLT4 GABRA1 GABRA2 GABRA3 GABRA5 GSK3B HSP90AA1 HTR2A IL1B JUN KCNH2 KDR MAOB MAP2 MAPK14 MMP1 MMP9 MYC NCOA1 NCOA2 NOS2 NR3C1 NR3C2 OPRM1 PDE3A PGR PIK3CG PIM1 PON1 PPARG PRKACA PRKCA PRKCD PRKCE PRSS1 PTGS1 PTGS2 PTPN1 SCN5A SLC2A1 SLC2A4 SLC6A2 SLC6A3 SLC6A4 STAT3 TGFB1 TNF TOP2A TP53

Column: oncotarget-08-14549-s004.xls-Radix_Acanthopanax_obouatus-Unnamed_1
Genes (213): ABCG2 ACACA ACHE ACP3 ADRA1A ADRA1B ADRB2 AHR AHSA1 AKR1B1 AKT1 ALOX5 AMD1 AR ATP2A1 BAX BCL2 BCL2L1 BIRC5 CA2 CASP3 CASP8 CASP9 CAV1 CCL2 CCL5 CCNA2 CCNB1 CCND1 CD40LG CDK1 CDK2 CDKN1A CDKN2A CHEK1 CHEK2 CHRM1 CHRM2 CHRM3 CHRM4 CHRNA2 CHRNA7 CHRND CHUK CLDN4 COL1A1 COL3A1 CPB2 CRP CTSD CXCL10 CXCL11 CXCL2 CXCL8 CYP1A1 CYP1A2 CYP1B1 CYP27B1 CYP2A6 CYP3A4 DCAF5 DIO1 DPP4 DRD1 DUOX2 E2F1 E2F2 EGF EGFR EIF6 ELK1 ERBB2 ERBB3 ERG ESR1 ESR2 F10 F2 F3 F7 FKBP5 FOS GABBR1 GABRA1 GABRA2 GABRA3 GABRA5 GJA1 GLB1 GSK3B GSTM1 GSTM2 GSTP1 HAS2 HIF1A HK2 HKDC1 HMOX1 HSD11B2 HSF1 HSP90AA1 HSPA5 HSPB1 HTR2A ICAM1 IFNG IGF2 IGFBP3 IL10 IL1A IL1B IL2 IL6 INSR IRF1 JUN KCNH2 KDM2A KISS1R LIG1 LNPEP MAN2A1 MAOB MAP2 MAPK1 MAPK14 MGAM MLNR MMP1 MMP2 MMP3 MMP9 MPO MYC NCF1 NCOA2 NDUFAB1 NFE2L2 NFKBIA NKX3-1 NMT1 NOS2 NOS3 NPEPPS NQO1 NR1I2 NR1I3 NR3C1 NTSR1 ODC1 OPRM1 PARP1 PCOLCE PDE3A PGC PGR PIK3CG PIM1 PLAA PLAT PLAU PON1 POR PPARA PPARD PPARG PRKACA PRKCA PRKCB PRSS1 PSMD3 PTEN PTGER3 PTGS1 PTGS2 PTPN1 RAF1 RASA1 RASGRP3 RASSF1 RB1 RELA RUNX1T1 RUNX2 RXRA SCN5A SELE SERPINE1 SFRP1 SLC10A2 SLC11A2 SLC2A4 SLC6A4 SOD1 SPP1 SRD5A1 STAT1 STS SULT1E1 SV2A TGFB1 THBD TNF TOP1 TOP2A TP53 TUBB TUBB1 UGT2B7 VCAM1 VDR VEGFA XDH

Column: oncotarget-08-14549-s004.xls-Radix_Actinidia_chinensis-Unnamed_1
Genes (236): ABCG2 ACACA ACHE ACP3 ACTA2 ADCY5 ADRA1A ADRA1B ADRB2 AHR AHSA1 AKR1B1 AKT1 ALOX5 APP AR ATF2 BAX BCL2 BCL2L1 BIRC5 BMP4 BTK CA1 CA2 CA4 CALM1 CASP1 CASP3 CASP8 CASP9 CAT CAV1 CCL2 CCNA2 CCNB1 CCND1 CCND2 CD40LG CDK1 CDK2 CDK4 CDK6 CDKN1A CDKN2A CHEK1 CHEK2 CHRM1 CHRM2 CHRM3 CHRM4 CHRNA2 CHRNA7 CHUK CLDN4 COL1A1 COL3A1 CREB1 CRP CSF2 CTSB CTSD CXCL10 CXCL11 CXCL2 CXCL8 CYP1A1 CYP1A2 CYP1B1 CYP3A4 DCAF5 DGAT1 DIO1 DPP4 DRD1 DUOX2 E2F1 E2F2 EGF EGFR EIF6 ELK1 ENPP7 ERBB2 ERBB3 ESR1 ESR2 F10 F2 F3 F7 FASLG FASN FGF2 FLT1 FLT4 FOS GABRA1 GABRA2 GABRA3 GABRA5 GAP43 GJA1 GRIA2 GSK3B GSTM1 GSTM2 GSTP1 HAS2 HIF1A HK2 HMOX1 HSD11B2 HSF1 HSP90AA1 HSPA5 HSPB1 HTR2A ICAM1 IFNG IGF2 IGFBP3 IL10 IL1A IL1B IL2 IL6 INPPL1 INSR IRF1 JUN KCNH2 KDR KLF5 LIG1 LITAF LTA4H MAOB MAP2 MAPK1 MAPK14 MAPK8 MAPK8IP2 MCL1 MGAM MMP1 MMP10 MMP2 MMP3 MMP9 MPO MYC NCF1 NCOA1 NCOA2 NDUFAB1 NFE2L2 NFKBIA NKX3-1 NOS2 NOS3 NPEPPS NQO1 NQO2 NR1I2 NR1I3 NR3C1 NR3C2 ODC1 OPRM1 PARP1 PCNA PCOLCE PDE3A PECAM1 PGR PIK3CG PIM1 PKIA PLAT PLAU POLB PON1 POR PPARA PPARD PPARG PRKACA PRKCA PRKCB PRKCD PRKCE PRKCG PRSS1 PSMD3 PTEN PTGER3 PTGS1 PTGS2 PTPN1 PTPN6 QTRT1 RAF1 RASA1 RASSF1 RB1 RELA RUNX1T1 RUNX2 RXRA SCN5A SELE SERPINE1 SLC10A2 SLC2A1 SLC2A4 SLC6A4 SOD1 SPHK1 SPP1 STAT1 STAT3 STS SULT1E1 TGFB1 THBD TNF TOP1 TOP2A TP53 TUBB UGT2B7 VCAM1 VDR VEGFA XDH

Column: oncotarget-08-14549-s004.xls-Fructus_Hippophae-Unnamed_1
Genes (400): ABCC2 ABCG2 ACACA ACHE ACP3 ACTB ADCY5 ADCYAP1 ADH1B ADH1C ADM2 ADRA1A ADRA1B ADRA1D ADRA2A ADRA2C ADRB1 ADRB2 AGRN AHR AHSA1 AKR1B1 AKR1C3 AKT1 ALAD ALB ALDH3A1 ALOX5 ALPI AMD1 AMY2A AOC1 APAF1 APOBEC3A APOBEC3G APP AR ATF2 ATP1A1 ATP2A1 AURKC BAK1 BAX BCHE BCL2 BCL2L1 BDNF BGLAP BIRC5 BTK CA1 CA12 CA14 CA2 CA4 CA5A CA5B CA6 CA7 CALM1 CASP1 CASP3 CASP7 CASP8 CASP9 CAT CAV1 CBR1 CCL2 CCL5 CCN5 CCNA2 CCNB1 CCND1 CCND2 CCNG1 CD36 CD40 CD40LG CD44 CD80 CD86 CDC25C CDCP1 CDH6 CDK1 CDK2 CDK4 CDK6 CDKN1A CDKN2A CES1 CES2 CHAT CHEK1 CHEK2 CHRM1 CHRM2 CHRM3 CHRM4 CHRNA2 CHRNA7 CHRND CHUK CLDN4 COL1A1 COL3A1 COMT CPB2 CPN1 CRAT CREB1 CRP CSF2 CTNNB1 CTRB1 CTSB CTSD CXCL10 CXCL11 CXCL2 CXCL8 CXCR4 CYP19A1 CYP1A1 CYP1A2 CYP1B1 CYP2A6 CYP2B6 CYP3A4 DCAF5 DGAT1 DIO1 DPP4 DRD1 DRD5 DUOX2 E2F1 E2F2 EDNRB EGF EGFR EGR2 EIF6 ELK1 ELOVL6 EMP2 ENPEP ENPP7 ERBB2 ERBB3 ESR1 ESR2 F10 F2 F3 F7 FAAH FAH FASLG FASN FBLN1 FBLN2 FGF2 FGFR2 FKBP5 FLT3 FN1 FNTA FOS FURIN FUT4 FYN GABBR1 GABRA1 GABRA2 GABRA3 GABRA5 GAP43 GDA GFAP GJA1 GJD2 GLA GPR3 GRIA2 GSK3B GSTM1 GSTM2 GSTP1 HAS2 HCAR3 HDC HIF1A HK2 HMGCR HMOX1 HNF1A HNF4A HOXA11 HPGD HPSE HSD11B2 HSD3B2 HSF1 HSP90AA1 HSPA5 HSPB1 HTR1B HTR2A ICAM1 IFNG IGF1R IGF2 IGFBP2 IGFBP3 IGFBP5 IKBKB IL10 IL13RA2 IL18 IL1A IL1B IL2 IL6 INMT INPPL1 INSR IRF1 ITGA3 ITGB1 ITGB3 JAK1 JUN KCNH2 KDM2A KDR KISS1R KLF5 KLK4 KMO LCT LIG1 LITAF LNPEP LTA4H LYZ MAOA MAOB MAP2 MAPK1 MAPK10 MAPK14 MAPK3 MAPK8 MAPK8IP2 MAPT MBP MCL1 MGAM MGST1 MLNR MMP1 MMP10 MMP13 MMP14 MMP2 MMP3 MMP9 MPO MPZ MSTN MSX2 MT-ND1 MYC MYLK NCF1 NCOA1 NCOA2 NDUFAB1 NFE2L2 NFKBIA NKX3-1 NMT1 NOD1 NOS2 NOS3 NPEPPS NQO1 NR1I2 NR1I3 NR3C1 NR3C2 NRG1 NRP1 ODC1 OGA OLR1 OPRM1 OXSM PAEP PAK1 PARP1 PCK1 PCNA PCOLCE PDE3A PECAM1 PGC PGR PIK3CG PIM1 PKIA PLA2G2A PLAA PLAT PLAU PLB1 PLK1 PNMT POLB PON1 POR PPARA PPARD PPARG PPP3CA PRCP PRKACA PRKCA PRKCB PRKCG PROC PRSS1 PSMD3 PTEN PTGER3 PTGS1 PTGS2 PTPN1 PTPN6 PYGM RAC1 RAF1 RASA1 RASSF1 RB1 RELA RUNX1T1 RUNX2 RXRA RXRG SCN5A SELE SELL SELP SERPINE1 SFRP1 SI SLC10A2 SLC2A4 SLC6A2 SLC6A3 SLC6A4 SLPI SMAD1 SOD1 SPHK1 SPP1 SRD5A1 ST3GAL4 STAR STAT1 STAT3 STS SULT1E1 SV2A TCF7 TGFB1 TGFB2 TGFB3 TH THBD TIAM2 TNF TOP1 TOP2A TP53 TRIM26 TRPV1 TUBB TYR UCP2 UGT2B7 VCAM1 VDR VEGFA VIPR1 WT1 XDH

Column: oncotarget-08-14549-s004.xls-Fructus_Citri_Sarcodactylis-Unnamed_1
Genes (68): ACHE ADH1B ADH1C ADRB2 AKT1 ALOX5 AR BCHE CA2 CALM1 CCL2 CCNA2 CD40 CD80 CD86 CDK2 CHEK1 CHRM1 CXCL8 DCT DPP4 DUOX2 ESR1 ESR2 F10 F2 F7 GABRA1 GRIA2 GSK3B HSP90AA1 IL6 KCNMA1 LTA4H LYZ MAOB MAPK14 MGAM NCOA1 NCOA2 NFKBIA NOS2 NOS3 NR3C1 NR3C2 OXSM PGR PIK3CG PIM1 PKIA PLA2G2A PPARG PRKACA PRKCA PRKCB PRKCG PRKCZ PRSS1 PRSS3 PTGS1 PTGS2 PTPN1 RELA SCN5A SLC6A4 TOP2A TYR TYRP1

Column: oncotarget-08-14549-s008.xls-Sheet1-Supplementary_Table_S7_TFS_shared_78_putative_targets_with_known_anti-CRC_drugs
Genes (78): AKT1 ALOX5 BAX BCL2 BCL2L1 BIRC5 CASP3 CASP7 CASP8 CASP9 CAT CCL2 CCND1 CDKN1A CDKN2A CHEK1 CHEK2 CTNNB1 CXCL8 CXCR4 EGF EGFR ERBB2 FLT1 FLT3 FLT4 FN1 FOS GSK3B GSTM1 GSTM2 GSTP1 HIF1A ICAM1 IGF1R IKBKB IL10 IL18 IL1A IL1B IL6 JUN KDR MAP2K4 MAPK1 MAPK10 MAPK3 MAPK8 MMP1 MMP2 MMP3 MMP9 MT-ND1 MYC NFE2L2 NFKBIA NOS2 NOS3 PARP1 PCNA PIK3CG PPARD PPARG PTEN PTGS1 PTGS2 RAC1 RAF1 TCF7 TGFB1 TGFB2 TGFB3 TNF TOP1 TOP2A TP53 VDR VEGFA

Column: oncotarget-08-14549-s009.xls-significant_targets-Supplementary_Table_S8_Topological_feature_values_of_significant_targets_for_TFS_against_CRC
Genes (1162): AAMDC ABCF2 ABHD16A ABL2 ACADSB ACKR2 ACLY ACOT9 ACSBG1 ACTA2 ACTN1 ACTN4 ACTR3 ACVR1 ADAM9 ADGRF3 ADH5 ADIPOR1 ADRB3 ADRM1 AFDN AGBL2 AIRE AJAP1 AKAP8 AKR7A2 AKT1 AKT2 AKT3 ALDH18A1 ALDH1B1 ALOX12 ALOX5 ALOX5AP ALPL AMER1 AMOT AMY2B ANKRD2 ANKRD6 ANTXR1 ANXA5 ANXA6 AP1B1 AP1G2 AP2A1 APBB1 APBB3 APC APC2 APLP1 APLP2 APOH ARAF ARFGEF1 ARHGAP15 ARHGAP32 ARHGAP33 ARHGAP35 ARHGAP45 ARHGAP9 ARHGEF17 ARL1 ARNT ARPC5 ARR3 ARRB1 ASB16 ASPM ASRGL1 ATAD3A ATM ATP1A3 ATP2B4 ATRIP ATRNL1 ATRX ATXN2 AURKA AXIN1 AXIN2 BACE1 BAG1 BAG5 BAG6 BAIAP2 BANF1 BANP BAX BCL2 BCL2L1 BCL2L2 BICD2 BICRA BID BIRC2 BIRC3 BIRC5 BIRC6 BIRC7 BMP1 BMP2 BOC BRAP BRCA2 BRD3 BRD7 BRK1 BTBD1 BTF3 BTRC BUB1B C1S C6 C9 CA2 CACNB3 CALD1 CAMK2D CANX CAP1 CAPN3 CASP3 CASP7 CASP8 CASP8AP2 CASP9 CAST CAT CAV1 CBLL1 CBX4 CCDC158 CCDC180 CCDC47 CCDC6 CCDC8 CCL13 CCL18 CCL2 CCL3 CCL5 CCL7 CCL8 CCNA1 CCND1 CCND2 CCND3 CCNH CCT2 CCT5 CD164 CD2AP CD4 CD44 CD46 CDC14B CDC25C CDC27 CDC42BPG CDCP1 CDH11 CDH15 CDH2 CDH24 CDH7 CDK1 CDK11A CDK11B CDK14 CDK2 CDK20 CDK3 CDK4 CDK5 CDK5R1 CDK6 CDK7 CDK8 CDK9 CDKN1A CDKN1B CDKN1C CDKN2A CDKN2AIP CDKN2C CEACAM3 CEBPB CEBPE CEBPG CEND1 CENPV CFB CFL1 CHD4 CHD7 CHEK1 CHEK2 CHFR CHMP2A CHTF18 CHUK CIT CKB CLASRP CLCN6 CLIC2 CLK3 CLPP CNDP2 COG7 COL13A1 COL18A1 COL1A1 COL1A2 COL2A1 COL4A2 COL4A4 COMMD1 COPG2 COPS3 COPS7A COX17 CPSF1 CPT1A CPVL CR2 CREBBP CRELD2 CRYAB CSE1L CSK CSNK1A1 CSNK1E CSNK2A1 CSTF1 CTBP1 CTBP2 CTNNA1 CTNNB1 CTNNBIP1 CTNND1 CTNND2 CTPS1 CTSB CTSD CUL1 CXCL13 CXCR4 CXXC1 CYC1 DAB2IP DAG1 DAZAP2 DBF4B DCAF7 DCN DCTN3 DDIT3 DDX1 DDX11 DDX17 DDX20 DDX39B DDX6 DEF6 DFFA DHFR DHRS4 DHX34 DIABLO DIAPH1 DIAPH3 DIS3 DLC1 DLD DLG1 DLG2 DLG4 DLG5 DNAJC8 DNM1 DNMBP DOCK1 DOK5 DSP DTL DUSP10 DUSP3 E2F1 E2F3 E4F1 EBNA1BP2 ECD EFNA4 EFNB1 EFS EFTUD2 EGF EGFR EGLN1 EIF2B5 EIF3A EIF3J EIF3K EIF3M EIF4EBP3 EIF4G1 EIF4G2 ELAVL1 ELP3 EMC3 ENAH ENO2 EPHB4 EPN1 EPOR EPS15 ERBB2 ERBB4 ERBIN ERCC1 ERCC8 EREG ERICH2 ERLIN2 ESR2 ESYT2 ETS2 ETV1 EXOC6B EXT2 EXTL3 EZR F2 F2RL1 FADD FAM193B FAN1 FANCI FAS FASLG FASN FBH1 FBL FBLN2 FBN1 FBP2 FBXO31 FBXO6 FBXW7 FCAMR FDPS FEM1B FEN1 FERMT2 FERMT3 FGF5 FHIT FHL2 FKBP14 FKBP5 FLACC1 FLOT1 FLT1 FLT3 FLT3LG FLT4 FMNL1 FN1 FN3KRP FNTA FOS FOXO3 FSCN1 FSHR FUBP3 FUS FYN FZR1 G6PD GAB2 GABRR1 GADD45B GAPDH GART GAS2L3 GATA1 GATA4 GCHFR GDF9 GEMIN5 GEMIN6 GFI1 GJA1 GLRX GLUL GMPR2 GNB1 GNPDA1 GNPTAB GORASP2 GRIA1 GRIK2 GRIN1 GRWD1 GSK3B GSTM1 GSTM2 GSTM4 GSTP1 GTF2F1 GTF3C4 GTPBP4 H1-4 H2AC19 H2AC7 H2BC15 H3-3A H3C11 H3C8 H4C1 H4C11 H4C2 H4C8 HABP4 HACD3 HADHB HASPIN HBA1 HDAC1 HDAC11 HDAC2 HDAC3 HDAC4 HDAC5 HDAC6 HDAC7 HDAC8 HDAC9 HDGF HEATR1 HECTD1 HECW1 HEMGN HGF HHEX HIC1 HIF1A HIGD1A HIP1 HIPK4 HK2 HMGB1 HNF1A HNF4A HNRNPA2B1 HNRNPC HNRNPH1 HOXC8 HPS4 HR HSD17B10 HSF4 HSP90AA1 HSPB8 HSPD1 HUS1 ICAM1 ICMT ID2 IFNAR1 IFNGR1 IGF1 IGF1R IGF2BP1 IGFBP3 IGFBP5 IGSF8 IK IKBKB IKBKE IKBKG IL10 IL10RA IL10RB IL13RA2 IL16 IL18 IL18BP IL18R1 IL18RAP IL1A IL1B IL1R1 IL1R2 IL1RAP IL24 IL27RA IL2RA IL2RB IL2RG IL36R IL6 IL6R ILK ING1 ING2 ING5 INO80 INPPL1 INS IPO11 IRF4 ITGA3 ITGB6 ITGB7 ITM2B ITPA ITSN2 IVNS1ABP JMJD6 JUN KAT5 KAT6A KCND3 KCTD1 KCTD13 KCTD3 KDM4C KDM5C KDR KIAA1549 KIDINS220 KISS1 KL KLHL23 KLHL5 KMT2E KNDC1 KRT10 KRT14 KRT19 KRT27 KRT31 KRT7 KRT86 KTN1 L3MBTL1 LAMTOR3 LARP4 LCT LDLR LIFR LIG1 LIG3 LIPE LMO4 LOC102724594 LOC102724652 LPL LRIG1 LRPAP1 LRRC32 LRSAM1 LTBR LTC4S LZTR1 MACF1 MACROH2A1 MAFB MAFG MAFK MAGEC2 MAGI2 MAGI3 MALT1 MAN1A2 MAP2K1 MAP2K3 MAP2K6 MAP3K2 MAP3K5 MAP4K2 MAP4K4 MAPK1 MAPK10 MAPK3 MAPK8 MAPK8IP1 MAPK9 MAPKAP1 MARK3 MASP1 MAST2 MAST3 MAVS MBD3 MCM10 MCM2 MCM3 MCM4 MCM5 MCM6 MDH1 MDM2 MED14 MED4 MEF2D MEOX2 MEP1A METTL1 MFAP4 MGARP MIA MITF MKLN1 MKNK1 MKRN1 MLH3 MMP1 MMP2 MMP25 MMP26 MMP3 MMP7 MMP9 MNT MOB4 MON2 MRAS MRC1 MRM3 MRPL41 MRPL53 MRPS2 MRTFA MSH2 MTA2 MTCP1 MTHFD1L MUC4 MVD MYBBP1A MYBL2 MYC MYD88 MYH9 MYO5A MYOC MZB1 NAA20 NABP1 NAPA NAPG NAT9 NBEAL2 NCAPD2 NCDN NCLN NDN NDUFA2 NDUFA9 NDUFAF3 NDUFS1 NEDD4L NEURL2 NFE2L2 NFIC NFKB1 NFKBIA NGFR NHERF1 NHP2 NKD2 NLRC4 NLRC5 NLRP10 NLRP2 NME1 NMI NMRK2 NOC2L NOL9 NOP2 NOP56 NOS2 NOXA1 NQO1 NQO2 NR0B2 NR1H3 NR1H4 NR1I2 NR1I3 NR4A1 NR5A1 NR5A2 NSFL1C NSUN5 NT5DC3 NT5E NTN4 NTRK1 NUAK1 NUCB1 NUDC NUDT21 NUMB NUP153 NUP58 NUP85 OARD1 OAZ1 OGT OLA1 OSTF1 PABPC1 PACSIN3 PAICS PALM2AKAP2 PARP1 PATZ1 PAX2 PAX3 PCBD1 PCNA PCYT1A PDE10A PDLIM2 PDS5A PDZK1 PECAM1 PELI2 PEX19 PGAP1 PHACTR2 PHB2 PHF20 PHF23 PIAS2 PICALM PIK3C2A PIK3C2B PIK3CA PIK3CB PIK3CD PIK3CG PIK3R1 PIK3R2 PIK3R3 PIK3R5 PIM1 PITPNA PITX2 PKM PLA2G2A PLA2G4A PLA2G4B PLD3 PLOD3 PMF1-BGLAP PNKP PNP POLB POLG2 POLR1B POLR1C POLR2C POLR2K POU1F1 PPARD PPARG PPFIA1 PPIA PPIF PPP1R12A PPP1R2 PPP2CA PPP2R5C PPP3CA PPP3CB PPP3CC PPP3R1 PPP3R2 PRB1 PRDM14 PRDM2 PRDX1 PRKAB1 PRKAG1 PRKAR1A PRKCA PRKCB PRKCD PRKCG PRKCH PRNP PROX1 PRPS2 PRPSAP1 PRSS50 PSMA2 PSMA3 PSMB2 PSMC6 PSMD10 PSMD3 PSME4 PTBP1 PTEN PTGDS PTGER4 PTGIS PTGS1 PTGS2 PTHLH PTN PTPA PTPN23 PTPRK PTTG1IP PUS1 PYCR2 RAB3D RAB7A RAC1 RAD23A RAE1 RAF1 RAI1 RALY RANBP1 RANBP3 RANGAP1 RAP1B RAP2A RAPH1 RARG RARS1 RBBP4 RBM14 RBM39 RBM48 RBM5 RBM6 RBMX RCC2 RELA RET RFC3 RFC5 RFWD3 RGS20 RGS7 RHEB RHOA RIMS2 RIN2 RIOK1 RNF128 RNF14 RNF31 RNF32 RNF39 RNF43 RNF8 ROCK1 ROS1 RPA3 RPL11 RPL12 RPL21 RPL22 RPL23 RPL27 RPL30 RPL36 RPL36AL RPL41 RPLP1 RPN1 RPS14 RPS17 RPS2 RPS25 RPS26 RPS27L RPS6KA5 RPS9 RPTOR RTN1 RTRAF RYK S100A1 S100B SAE1 SAMHD1 SAMSN1 SART1 SART3 SAT1 SBF1 SCFD1 SEC23B SEC24C SERBP1 SERPINA6 SERPINB5 SERPINE1 SF3A1 SF3B1 SF3B2 SFPQ SFXN3 SGK1 SGTA SH2B3 SH2D2A SH3BP4 SH3BP5 SH3KBP1 SH3RF3 SHANK2 SHARPIN SHC3 SHC4 SIAH1 SIN3B SIRT5 SLC12A2 SLC25A13 SLC25A4 SLC2A12 SLC39A11 SLC3A2 SLC4A1 SLC4A10 SLC4A8 SLC5A1 SLC9A1 SLC9D1 SLIT2 SLU7 SMAD1 SMAD2 SMAD3 SMAD4 SMAD7 SMAP2 SMARCA2 SMN1 SMTN SMURF2 SNAI2 SNAP23 SNAPC5 SNCA SND1 SNIP1 SNRK SNRPA SNRPA1 SNRPD3 SNRPF SNX1 SNX18 SNX33 SNX9 SOCS4 SOD1 SOS2 SPINDOC SPN SPP1 SQOR SRC SRGAP1 SRGAP2 SRI SRP14 SRR SRSF11 SRSF6 SSBP1 SSR1 SSR4 SSTR3 STAM STAP2 STAT1 STAT2 STAT3 STAT4 STAT5A STAT5B STAT6 STK11 STK26 STK39 STK4 STMN1 STOM STRAP STUB1 STX5 SUB1 SUMO1 SWAP70 SYCE1 SYT1 SYTL2 TAB2 TAF1 TAF6L TAF7 TAF9 TAL2 TBK1 TBL1X TBL1XR1 TCEAL2 TCEAL4 TCF12 TCF7 TCF7L1 TCF7L2 TERT TEX11 TGFB1 TGFB2 TGFB3 TGFBI TGFBR1 TGFBR2 TGFBR3 THADA THAP11 THAP8 THRAP3 TIA1 TIMM50 TIMP3 TIPE2 TLR2 TLR3 TLR4 TLR9 TMEM70 TMOD1 TMPO TNC TNF TNFAIP1 TNFAIP3 TNFRSF10A TNFRSF10B TNFRSF11A TNFSF10 TNIP1 TNNT1 TNP1 TNPO3 TNS4 TOMM22 TOMM40 TONSL TOP1 TOP2B TP53 TP53AIP1 TP53BP2 TP73 TPM4 TPR TRAF1 TRAF2 TRAF3 TRAP1 TRAPPC5 TRAT1 TRHDE TRIM32 TRIM8 TRIP11 TRMT10C TRMT11 TRPC4AP TRPV1 TRPV4 TSC22D3 TSPYL4 TSSK1B TTC9C TTN TUBB TUBB2B TWIST1 TWIST2 TXNDC11 UBASH3A UBE2A UBE2D1 UBQLN1 UBR4 UCHL1 UHRF2 UNC45A UPF1 UQCRC2 UROD USF1 USP11 USP13 USP29 USP36 USP42 USP8 UST UTP20 VAV1 VCAM1 VDR VEGFA VEGFB VEGFC VHL VRK2 VTN WARS1 WASF3 WASL WDR26 WDR33 WDR83 WFIKKN2 WIZ WNK3 WNK4 XIAP XPA XPC XPO1 XPO4 XPOT YBX2 YES1 YWHAB YWHAE YWHAG YY1 ZBTB1 ZCCHC10 ZFP36L1 ZFYVE9 ZHX1 ZMIZ1 ZMIZ2 ZNF133 ZNF281 ZNF385A ZNF510

Column: oncotarget-08-14549-s009.xls-candidate_targets-Supplementary_Table_S8_Topological_feature_values_of_candidate_targets_for_TFS_against_CRC
Genes (273): AKT1 AKT3 ALOX12 ALOX5 AP1B1 AP2A1 APC APLP2 ARHGEF17 ARL1 ARNT ARPC5 ASPM ATM ATRIP AXIN1 BAX BCL2 BCL2L1 BCL2L2 BID BIRC2 BIRC3 BIRC5 BIRC6 BIRC7 BRD3 BRK1 BTRC CASP3 CASP7 CASP8AP2 CASP9 CAT CCDC47 CCDC6 CCL18 CCL3 CCL5 CCL7 CCL8 CCND1 CCND2 CCND3 CDK1 CDK11A CDK14 CDK2 CDK20 CDK4 CDK5 CDK5R1 CDK7 CDK8 CDK9 CDKN1A CDKN1C CDKN2A CEACAM3 CEBPE CEBPG CHEK1 CHMP2A CLK3 COL18A1 COL1A1 COL1A2 CREBBP CSNK1A1 CSTF1 CTBP1 CTBP2 CTNNA1 CTNNB1 CTNND2 CTPS1 CUL1 CXCL13 CXCR4 DDX1 DFFA DLD E2F1 EGF EGFR ELAVL1 EPOR ERBB2 EZR FADD FAS FASLG FASN FDPS FEM1B FLT1 FLT3 FLT4 FOS FOXO3 FSCN1 GSTM1 GSTP1 HADHB HDAC11 HDAC3 HDAC4 HDAC5 HDAC7 HDAC9 HDGF HGF HIF1A HSD17B10 HUS1 IGF1 IGF1R IGFBP3 IKBKB IKBKG IL10 IL10RA IL13RA2 IL16 IL18 IL18RAP IL1A IL1B IL1RAP IL24 IL27RA IL2RA IL2RB IL2RG IL36R IL6 ILK ITGB7 JUN KNDC1 KRT10 LAMTOR3 LZTR1 MAP2K1 MAP3K2 MAP3K5 MAPK1 MAPK3 MAPK8 MCM10 MCM2 MCM3 MCM4 MCM5 MCM6 MED4 MITF MMP1 MMP2 MMP25 MMP3 MMP9 MYC MYD88 NBEAL2 NFE2L2 NFKB1 NFKBIA NLRC5 NOS2 NR1I2 PARP1 PCNA PHACTR2 PIK3C2A PIK3CA PIK3CB PIK3CD PIK3R1 PIK3R2 PIK3R3 PIK3R5 PLA2G2A PLA2G4A PLA2G4B POLR1C POLR2K PPARD PPP1R2 PPP3CB PPP3CC PPP3R1 PRKAR1A PRKCA PRKCG PSMC6 PTEN PTGS2 PYCR2 RAF1 RANGAP1 RBM5 RCC2 RELA RNF31 RPL12 SF3A1 SH2D2A SLC3A2 SLC4A10 SLC4A8 SLC9D1 SMAD1 SMAD2 SMAD3 SMAD7 SND1 SOS2 SRC SRP14 SSTR3 STAT1 STAT2 STAT4 STAT5A STAT5B STAT6 STK4 STMN1 STOM SYT1 TBL1X TBL1XR1 TCF7 TCF7L1 TGFB1 TGFB2 TGFBI TGFBR1 TGFBR2 TGFBR3 TIPE2 TLR2 TLR4 TLR9 TNFAIP1 TNFAIP3 TNFRSF10A TNFRSF10B TNFSF10 TOP1 TP53 TP53AIP1 TRAF2 TRAF3 TRAT1 TRMT11 TRPV1 TRPV4 TWIST1 TWIST2 UBASH3A VCAM1 VDR VEGFA VEGFC WDR83 XIAP XPA XPC XPO1 YWHAB YWHAG

Column: oncotarget-08-14549-s005.xls-Radix_Panacis_Quinquefolii-Supplementary_Table_S4_Putative_target_overlaps_among_Radix_Panacis_Quinquefolii_and_other_seven_herbs_of_TFS; oncotarget-08-14549-s005.xls-Venenum_Bufonis-Supplementary_Table_S4_Putative_target_overlaps_among_Venenum_Bufonis_and_other_seven_herbs_of_TFS
Genes (62): ACHE ADRA1A ADRA1B ADRB2 AR BAX BCL2 CA2 CASP3 CASP8 CASP9 CCNA2 CDK2 CHEK1 CHRM1 CHRM2 CHRM3 CHRM4 CHRNA2 CHRNA7 CNR2 DPP4 DRD1 ESR1 ESR2 F2 GABRA1 GABRA2 GABRA3 GABRA5 GSK3B HSD11B2 HSP90AA1 HTR2A JUN KCNH2 MAN2A1 MAP2 MAPK14 NCOA2 NDUFAB1 NOS2 NR3C1 OPRM1 PDE3A PGR PIK3CG PIM1 PON1 PPARG PRKACA PRKCA PRSS1 PTGS1 PTGS2 PTPN1 SCN5A SLC6A4 SRD5A1 TGFB1 UGT2B7 VDR
